Source: Rummagene, which extracts columns of genes from supplementary tables. Genes are given as human symbols even where the study used another organism, and not in the table's order.

Genes (49): RELA, NFKBIZ, PGK1, TLE3, IKBKE, FOS, CXCL10, IKBKB, RASGRP1, CCL20, TLR2, ICAM1, BLK, HSPA4L, PPIA, NFKB2, EGR1, HSPB8, GATA3, CLTC, TNFRSF12A, CXCL1, CXCL8, IL6, TRAF1, HSPA2, IL11, NFKB1, NFKBIB, PTGS2, IL15, GAPDH, NFKBIE, RELB, NFKBIA, IKBKG, CHUK, MYC, TYK2, TNF, IL9, CCL2, TNFAIP3, HSPA4, RIPK2, TUBB, CCL5, ANKRD55, ARID5B
Column: Table1.XLSX-S3_Nanostring_codeset-Gene
Caption: Click here for additional data file

Paper: PMC10203502
